Paper: PMC9692376
Gene lists read by software from the paper's tables and supplementary files (Rummagene). Names were converted to human gene symbols, whatever the organism studied; row order is not kept.

Column: ijms-23-13976.nxml--Genes
Caption: With a few exceptions, the expression of most cytokines and chemokines was low (**Table 5**)  Transcript levels for cytokines and chemokines in horse BALF MCs and total BALF cells. The number of normalized counts (TPM) was given for each gene (obtained from GENEWIZ)TGFB1IL1BIL4IL4L1IL5IL6IL13IL15IL17IL18IL25IL33LIFMIFCCL5CCL8CCL22CCL24
Genes (17): CCL22 CCL24 CCL5 CCL8 IL13 IL15 IL17A IL18 IL1B IL25 IL33 IL4 IL5 IL6 LIF MIF TGFB1
